Gene lists read by software from the paper's tables and supplementary files (Rummagene). Names were converted to human gene symbols, whatever the organism studied; row order is not kept.

Genes (429): TAS2R46 NTSR2 P2RY8 GPRC5A GPR15 HTR1D GABBR2 PDE4D GPR88 TAS2R41 TAS2R45 GPR156 ADGRF3 GPR4 SSTR4 RGS9BP AGTR2 GPR135 GPR61 AGTR1 MC3R HTR7 HCAR2 CRHR1 GPR85 GPBAR1 FPR2 AVPR1B ADRA2B HCRTR1 OPRD1 GPR150 TACR1 SUCNR1 P2RY2 LTB4R GPHRA SSTR5 APLNR FZD6 GALR2 SEC24B ANKRD13B MC2R GALR1 VIPR1 TAS2R1 FFAR2 GPR161 GPR21 P2RY12 HTR2C AVPR2 GPR83 TAAR6 NMUR2 OXER1 C1QTNF1 FFAR1 GPR32 GCGR GRM7 HCRTR2 MRGPRX1 CCR7 CCR10 SEC24D GRK1 P2RY4 FZD10 LPAR2 F2RL2 GALR3 ADGRE3 ADRA1A TAS2R42 GPR37L1 GPR183 GPR26 HTR1F HRH1 ADRB2 MC5R TAS2R43 GPR37 SSTR2 GRM4 CHRM2 GPHRB GRM5 TAS2R4 TAS2R10 HTR2A MRGPRE GNAS MRGPRD PROKR2 CHRM5 GRM1 HTR1B HRH2 GRM2 OPRK1 HTR2B GRM8 GPRC5D CHRM3 ADGRB1 TAS2R40 MRGPRX2 GPR139 TAAR1 OXTR GPR75 TAS2R60 NPFFR2 MCHR1 HTR4 ADRB3 NPSR1 RHBDF1 GPR62 CCR6 F2RL3 P2RY1 TAS2R30 FFAR4 LTB4R2 UTS2R GRK7 SSTR1 MTNR1A CD81 HTR5A S1PR2 GPR65 ADGRG7 MC4R CRHR2 MRGPRX3 TAS2R14 GPR171 BDKRB1 GNAI1 GRK5 CRY1 FZD7 ADGRA1 P2RY13 TACR2 ADGRL2 GPR87 TACR3 TAS2R20 ADGRF1 DRD1 NPY2R PTGER4 CXCR5 GPR160 MRGPRF GPRC6A LGR5 GLP2R TAS2R13 CMKLR2 TAS2R31 GPR27 USP20 GPR162 GRK2 GABBR1 P2RY10 GPR78 TAS2R3 RXFP3 HTR6 LGR6 GHRHR ADRA2A GPR107 GPR68 ADORA1 ADCYAP1 ADGRE1 GPR17 MRGPRX4 S1PR4 ARRB1 HTR1A GPR142 CELSR1 FPR3 ANKRD13A GPR119 PTGIR LPAR1 PTAFR CYSLTR1 VN1R3 RLN3 ADORA2A PTK2B CALCR ADGRE2 TAS2R39 S1PR5 FZD8 BRS3 ACKR3 GPR50 ADGRB3 NMBR ADGRG3 HCAR3 CCR8 TAS2R9 GPR12 DRD2 GPR132 ADGRL3 USP33 ADORA3 ADGRL4 PTGER2 ADORA2B GPR42 GPR45 ANKRD13D C3AR1 PTGDR GRK6 GRK4 GPR55 RRH GPR52 TAS1R3 GIPR GBF1 GPR34 CCR2 TAAR5 KISS1R GLP1R CMKLR1 FZD4 GPR173 ADGRF4 S1PR3 NPY5R CNR2 CXCR4 GPR35 ANKRD13C MAS1L ADGRD1 ADRA1D LPAR5 GPR82 PRLHR TAS1R2 S1PR1 INSL5 ADGRG4 VN1R2 CHRM1 CCR3 HTR1E ADGRD2 GPR18 EDNRA GPR25 CREB1 EDNRB CCR5 DRD4 TAS2R7 TAS2R50 CELSR3 ADGRA3 BDKRB2 GPR179 TAS2R19 HCAR1 GPR146 OPRM1 GNRHR GPR63 GPR101 GPR151 MC1R GPR176 P2RY14 GPR157 VN1R1 ADRB1 SCTR CCRL2 GPR84 P2RY6 RGR GRM3 LGR4 VIPR2 LPAR3 ADGRV1 NPY1R AVPR1A GRM6 DRD5 ADGRG5 XCR1 MTNR1B LPAR4 PTGR2 GPR31 VN1R5 PROKR1 CXCR1 GPR19 FZD1 OXGR1 TBXA2R FFAR3 CYSLTR2 CX3CR1 NPBWR2 RXFP1 GPR6 NTSR1 PTGER1 CXCR2 CCR1 TAAR9 ADGRG6 GPR152 C5AR1 LPAR6 TRHR GHSR RAMP1 TAS2R5 TAAR8 CCR9 CCKBR ADGRB2 RGS7BP CXCR6 TSHR MLNR FZD3 ADGRG1 DRD3 GRK3 PRKAR1A CNIH4 VN1R4 FPR1 TAS2R8 GPR137 FZD5 ADGRL1 F2R GPR141 MCHR2 GNAI3 GRPR CXCR3 TAS1R1 FSHR C5AR2 GPR174 ADGRG2 PTH2R TAS2R38 CELSR2 PTGER3 GPRC5B P2RY11 QRFPR GPR3 ADCYAP1R1 RXFP2 RXFP4 PTH1R TAAR2 NPBWR1 GPR39 TAS2R16 GPR22 SSTR3 GNA13 NPFFR1 GPR153 UBQLN2 FZD2 GPER1 ACKR1 CNR1 ADGRF5 GPR148 CALCRL CCR4 HRH4 ARRB2 GPRC5C OPRL1 SMO ACKR5 PTK2 GPR20 ADRA2C CCKAR HRH3 LHCGR GPR143 MAS1 PTGFR ADGRA2 FZD9 RAPGEF2 TPRA1 ADRA1B F2RL1 GPR158 GPR149 CASR NMUR1 CHRM4
Column: 42003_2021_2433_MOESM3_ESM.xlsx-Sheet1-SYMBOL
Caption: functions from hormone production and secretion to proliferation16–18 and are important targets for diabetes treatment19–**2**  Supplementary Data 2

Genes (9): GPR162 GALR1 TCEAL1 ADORA2A FZD6 GPR3 ADGRE3 S1PR4 S1PR1
Column: 42003_2021_2433_MOESM2_ESM.xlsx-Figure_2b-Unnamed_7; 42003_2021_2433_MOESM2_ESM.xlsx-Figure_2b-Unnamed_12
Caption: Supplementary Data 1

Genes (5): C2 C3 DIO2 DIO3 PLEKHM1
Column: 42003_2021_2433_MOESM2_ESM.xlsx-Supp_Figure_1-Unnamed_8
Caption: Supplementary Data 1

Paper: PMC8302759
